Paper: PMC7704136
Source: Rummagene, which extracts columns of genes from supplementary tables. Genes are given as human symbols even where the study used another organism, and not in the table's order.

Column: 2383516.f1.docx-0-Genes
Caption: Supplementary Table 1: Primers used for RT-qPCR of hub genes. Supplementary Table 2: Differentially expressed lncRNA and miRNAs in pterygium from 9 publications [28–36]  Click here for additional data file
Genes (9): CCNA2 CCNB1 CDH11 CDH2 ERBB4 GAPDH MYC RB1 RELN
